Paper: PMC11368728
Gene lists read by software from the paper's tables and supplementary files (Rummagene). Names were converted to human gene symbols, whatever the organism studied; row order is not kept.

Column: fonc-14-1367159.nxml-Table_1-Gene_Symbol; Table1.xlsx-Supplementary_Table_7-Gene; Table1.xlsx-Supplementary_Table_8-Unnamed_2
Genes (29): A2ML1, ACY1, ANGPTL2, ANGPTL3, APLP1, ATP6V0A1, BSG, CHGA, CHL1, DPP4, F9, FGL2, GNPTG, HLA-B, HSP90AB1, ITGA2B, ITGAL, LGALS7, MIA3, MYH10, PGLYRP2, PIGR, PNPLA8, PTPRJ, SELENOP, SELL, SLC3A2, SLC44A1, STX7

Column: Table1.xlsx-Supplementary_Table_3-Unnamed_2
Genes (859): A1BG, A2M, A2ML1, ABCC4, ABI1, ABI3BP, ACAN, ACE, ACLY, ACTB, ACTG2, ACTN1, ACTR2, ACTR3, ACY1, ADAM10, ADAMDEC1, ADAMTS13, ADD1, ADGRG6, ADIPOQ, AFM, AGR3, AGT, AHNAK, AHSG, AHSP, AKAP12, ALB, ALDH16A1, ALDOA, ALDOC, ALOX12B, AMBP, AMY1A, ANG, ANGPT1, ANGPTL2, ANGPTL3, ANGPTL6, ANGPTL8, ANK1, ANPEP, ANXA1, ANXA11, ANXA2, ANXA3, ANXA4, ANXA5, ANXA6, ANXA7, APCS, APEH, APLP1, APMAP, APOA1, APOA2, APOA4, APOA5, APOB, APOC1, APOC2, APOC3, APOC4, APOD, APOE, APOF, APOH, APOL1, APOM, APP, AQP1, ARG1, ARGLU1, ARHGDIB, ARNT, ARPC1B, ARPC2, ARPC5, ARRDC1, ASPN, ASS1, ATP1A1, ATP2B2, ATP5F1A, ATP5F1B, ATP6V0A1, ATRN, AZGP1, B2M, BANF1, BASP1, BCHE, BHMT, BIN2, BLMH, BLVRB, BSG, BST1, C16orf54, C19orf33, C1QA, C1QB, C1QC, C1QTNF3, C1R, C1RL, C1S, C1orf56, C3, C4A, C4B, C4BPA, C4BPB, C5, C5AR1, C6, C7, C8A, C8B, C8G, C9, CA1, CA2, CA4, CALD1, CALM3, CALML5, CALR, CAMK2B, CAMP, CAND1, CANX, CAP1, CAPZA2, CASP14, CAST, CAT, CAVIN1, CAVIN2, CBS, CCAR2, CCL14, CD109, CD14, CD151, CD34, CD36, CD37, CD44, CD47, CD48, CD5, CD53, CD55, CD59, CD5L, CD63, CD81, CD82, CD8A, CD9, CD99, CDC42, CDC42SE1, CDC50A, CDH1, CDKN2AIP, CDSN, CEACAM1, CES1, CETP, CFAP54, CFAP96, CFAP99, CFB, CFH, CFHR1, CFHR2, CFHR3, CFHR4, CFHR5, CFI, CFL1, CFP, CHCHD3, CHGA, CHGB, CHL1, CHMP1A, CHMP1B, CHMP4A, CHMP4B, CKMT1B, CLC, CLEC3B, CLIC1, CLTA, CLTB, CLTC, CLU, COL12A1, COL18A1, COL1A1, COL1A2, COL2A1, COL3A1, COL4A1, COL4A2, COL4A3, COL5A1, COL5A2, COL6A1, COL6A2, COL6A3, COLEC10, COLEC11, COMP, CORO1A, CORO1C, COTL1, COX5A, CP, CPB2, CPN1, CPN2, CPS1, CRCT1, CRIP2, CRNN, CRP, CSRP1, CSTA, CSTB, CTNNA1, CTSC, CTSG, CTSW, CXCR2, CYBB, CYFIP1, DCD, DCTN2, DDAH2, DDI2, DEFA1, DERA, DIAPH1, DNAJB11, DNPEP, DPM1, DPP4, DPYSL2, DSC1, DSG1, DSP, DSTN, ECM1, EEF1A2, EEF1B2, EEF1D, EEF1G, EEF2, EHD1, EIF3A, EIF3CL, EIF3D, EIF3E, EIF3F, EIF3H, EIF3K, EIF3L, EIF3M, EIF4G1, ELAVL1, EMILIN1, EMILIN2, EMILIN3, ENG, ENO1, EPB41, EPX, ERCC4, ERN1, ERP44, EZR, F10, F11, F11R, F12, F13A1, F13B, F2, F5, F7, F9, FABP1, FABP4, FABP5, FBLN1, FBN1, FCER1G, FCGBP, FCGR2C, FCN1, FCN2, FCN3, FERMT3, FETUB, FGA, FGB, FGG, FGL1, FGL2, FHL1, FHOD1, FKBP1A, FLG, FLG2, FLNA, FLNC, FLOT1, FN1, FSCN1, FSTL1, FTH1, FTL, FYB1, GABARAPL2, GAP43, GAPDH, GC, GCA, GCH1, GDI2, GGCT, GLIPR2, GLUL, GM2A, GMFG, GNAI2, GNAS, GNB1, GNB2, GNB4, GNG11, GNG5, GNPTG, GOLM1, GOT1, GP1BA, GP1BB, GP9, GPLD1, GPRIN1, GPT, GPX3, GRB2, GSDMA, GSN, GSR, GSS, GSTM5, GSTO1, GYPC, H1-0, H1-4, H1-5, H2AX, H2AZ2, H2BC18, H2BC21, H3-3A, H4C1, HABP2, HADHB, HAL, HAPLN1, HBA2, HBB, HBD, HBE1, HBG1, HCLS1, HEG1, HERC4, HGF, HGFAC, HLA-A, HLA-B, HLA-C, HMCN1, HMCN2, HMGB1, HMGN5, HNRNPA2B1, HNRNPC, HP, HPR, HPSE, HPX, HRG, HRNR, HSP90AA1, HSP90AB1, HSP90B1, HSPA1B, HSPA5, HSPA8, HSPB1, HSPD1, HSPE1, HSPG2, ICAM1, ICAM2, ICAM3, IFITM2, IGF2, IGFBP1, IGFBP2, IGFBP4, IGLL5, IGSF9, ILK, IMPDH2, ITGA2, ITGA2B, ITGA4, ITGA6, ITGAL, ITGAM, ITGB1, ITGB2, ITGB3, ITIH1, ITIH2, ITIH3, ITIH4, IVL, JCHAIN, JUP, KATNAL2, KCNC3, KCTD12, KIF5A, KIR2DS3, KLHL17, KLK7, KLKB1, KNG1, KPLCE, KPRP, KRAS, KRT1, KRT10, KRT13, KRT14, KRT16, KRT17, KRT18, KRT2, KRT23, KRT27, KRT31, KRT32, KRT4, KRT5, KRT6A, KRT6B, KRT6C, KRT7, KRT73, KRT75, KRT77, KRT78, KRT8, KRT80, KRT84, KRT85, KRT9, KRTAP2-4, LAMA2, LAMB1, LAMC1, LAMP2, LAP3, LBP, LCN1, LCP1, LDHA, LDHB, LDLR, LGALS1, LGALS3, LGALS3BP, LGALS7, LIMS1, LMAN1, LMNA, LMNB1, LOC102724971, LPA, LRG1, LRP1, LSM4, LTBP1, LTF, LUM, LY6D, LYN, LYZ, MACROH2A2, MAN1A1, MAP1B, MAPRE2, MARCKS, MARCKSL1, MARCO, MASP1, MASP2, MBL2, MBP, MDH1, MDK, MFGE8, MGP, MIA3, MIF, MMP9, MMRN1, MNDA, MPIG6B, MPO, MSN, MST1, MTTP, MUC1, MUC16, MUC2, MUC5AC, MUC5B, MUC6, MVP, MYADM, MYCT1, MYH10, MYH14, MYH9, MYL12B, MYL4, MYL6, MYO1G, NCAN, NCCRP1, NEU1, NFX1, NHERF1, NHERF2, NID1, NME1, NOTCH1, NPM1, NPTXR, NUCB1, NUCLEOLIN, OAF, OIT3, OLFM1, OLFM4, ORM1, ORM2, P4HB, PA2G4, PABPC1, PACSIN2, PAICS, PARK7, PARVB, PCYOX1, PDCD6IP, PDGFB, PDGFD, PDIA3, PDIA4, PDLIM1, PECAM1, PF4, PF4V1, PFN1, PGAM1, PGK1, PGLYRP2, PIGR, PIP, PKM, PKP1, PLA1A, PLA2G2A, PLA2G7, PLEC, PLEK, PLEKHO2, PLG, PLP1, PLP2, PLSCR1, PLSCR3, PLTP, PLXDC2, PNPLA8, PODXL, PON1, POSTN, PPARD, PPBP, PPIA, PPIB, PPP1R14A, PRAM1, PRAP1, PRDX1, PRDX2, PRDX4, PRDX6, PRG4, PRKCSH, PROC, PROS1, PROZ, PRR36, PSMA1, PSMA2, PSMA3, PSMA4, PSMA5, PSMA6, PSMA7, PSMB1, PSMB3, PSMB4, PSMB5, PSMB6, PSMB7, PSMB8, PSMB9, PTPRB, PTPRC, PTPRG, PTPRJ, PTTG1IP, PTX3, PXDN, PZP, QSOX1, RAB10, RAB11A, RAB27B, RAB7A, RALB, RAN, RAP1B, RAP2A, RBKS, RBP4, RDX, REEP5, RELN, RETN, RHOA, RNASE3, RNASE4, RPL14, RPL18A, RPL19, RPL24, RPL26, RPL29, RPL31, RPL34, RPL35, RPL35A, RPL4, RPL6, RPL7, RPL8, RPLP2, RPS14, RPS18, RPS6, RPS8, RSU1, RTN3, RWDD4, RYR2, S100A11, S100A14, S100A4, S100A7, S100A8, S100A9, SAA1, SAA2, SAA4, SBSN, SDCBP, SDF4, SELENOP, SELL, SELP, SELPLG, SEPTIN11, SEPTIN6, SEPTIN7, SEPTIN9, SERF2, SERPINA1, SERPINA10, SERPINA3, SERPINA5, SERPINA6, SERPINB1, SERPINB12, SERPINB4, SERPINC1, SERPIND1, SERPINF1, SERPINF2, SERPING1, SF3A2, SFPQ, SFTPA1, SFTPD, SH3BGRL, SH3BGRL3, SHBG, SHMT2, SIRT1, SKAP2, SLC16A1, SLC16A3, SLC1A5, SLC25A5, SLC29A1, SLC2A1, SLC2A3, SLC38A10, SLC38A5, SLC3A2, SLC43A1, SLC43A3, SLC44A1, SLC44A2, SLC45A1, SLC4A1, SLC7A1, SLC7A5, SLCO2A1, SLPI, SMIM1, SNAP23, SNAP29, SNCA, SNX3, SOD1, SPIN4, SPN, SPON1, SPP1, SPP2, SPTA1, SPTAN1, SPTB, SPTBN1, SRC, SRGN, SRI, SRSF6, SSC5D, STEAP3, STK10, STOM, STX11, STX4, STX7, STXBP2, SUMO4, SVEP1, TACC2, TAGLN2, TF, TFG, TFPI, TFRC, TGFB1, TGFBI, TGM1, TGM2, TGM3, THBS1, THBS3, THBS4, THY1, TKT, TLN1, TM4SF1, TMCO1, TMSB4X, TNC, TNIK, TNN, TNXB, TP53BP1, TPI1, TPM1, TPM3, TPM4, TPP1, TPP2, TSPAN14, TSPAN33, TSPAN9, TTN, TTR, TUBA1A, TUBA4A, TUBB, TUBB1, TUBB4B, TXN, TYMP, UBA52, UGP2, VAMP1, VASP, VAT1, VCAN, VCL, VCP, VIM, VNN1, VPS37C, VSIR, VTN, VWF, WAS, WASF2, WDR1, WDR44, WIPF1, YWHAB, YWHAE, YWHAG, YWHAH, YWHAQ, YWHAZ, ZNF26, ZP3, ZP4, ZYX

Column: Table1.xlsx-Supplementary_Table_4-Gene
Genes (97): A2ML1, ABI3BP, ACTB, ACTR2, ACY1, AGR3, ANGPTL2, ANGPTL3, ANGPTL6, ANXA7, APLP1, APOC4, ARNT, ATP6V0A1, BSG, C5AR1, CA1, CALR, CAVIN1, CBS, CD37, CD5, CES1, CFHR2, CFP, CHCHD3, CHGA, CHL1, COLEC10, COLEC11, CORO1C, CPN2, CPS1, CRCT1, CRNN, DDI2, EMILIN1, F13A1, F5, F9, FABP4, GDI2, GLUL, GNPTG, GP9, GSDMA, GSR, HADHB, HSP90AB1, IGSF9, ILK, IMPDH2, ITGA2B, ITGAL, ITGB3, KRT27, KRT32, KRT7, LCN1, LGALS7, MAP1B, MFGE8, MIA3, MUC6, MYH10, NHERF1, OAF, PARVB, PGLYRP2, PLEC, PLEKHO2, PNPLA8, PSMB9, PTPRJ, RELN, RPL14, RPL35A, RTN3, S100A14, SDCBP, SELL, SERPINA3, SF3A2, SLC16A1, SLC3A2, SLC43A3, SLC44A1, SNX3, SRGN, STX7, SVEP1, TLN1, TUBA4A, TUBB1, WDR1, WIPF1, YWHAH

Column: Table1.xlsx-Supplementary_Table_6-Gene
Genes (45): A2ML1, ACY1, ANGPTL2, ANGPTL3, APLP1, ATP6V0A1, BSG, C5AR1, CD37, CD5, CHGA, CHL1, DPP4, F9, FGL2, GNPTG, GP9, GSDMA, GYPC, HLA-B, HSP90AB1, IGSF9, ILK, ITGA2B, ITGAL, ITGB3, LGALS7, MAP1B, MIA3, MYH10, PARVB, PGLYRP2, PIGR, PNPLA8, PTPRJ, RTN3, SELENOP, SELL, SELPLG, SF3A2, SLC16A1, SLC43A3, SLC44A1, STX7, TSPAN33

Column: Table1.xlsx-Supplementary_Table_9-Unnamed_0
Genes (26): A2ML1, ACY1, ANGPTL2, ANGPTL3, APLP1, ATP6V0A1, BSG, CHGA, CHL1, DPP4, F9, GNPTG, HLA-B, HSP90AB1, ITGA2B, ITGAL, LGALS7, MIA3, MYH10, PGLYRP2, PIGR, PTPRJ, SELENOP, SELL, SLC44A1, STX7
